Paper: PMC12639679
Gene lists read by software from the paper's tables and supplementary files (Rummagene). Names were converted to human gene symbols, whatever the organism studied; row order is not kept.

Column: 40001_2025_Article_3412.nxml-Table_1-Name_of_gene
Genes (8): GAPDH, IGFBP5, MMP11, MMP7, MMP9, SERPINA1, THBS1, TIMP1
